Gene lists read by software from the paper's tables and supplementary files (Rummagene). Names were converted to human gene symbols, whatever the organism studied; row order is not kept.

Genes (12): ATP5MK ATP5MC1 ATP5MF ATP5F1D MT-ATP8 ATP5F1B ATP5MG ATP5MJ ATP5PD ATP5F1E ATP5PF ATP5PO
Column: v1.xml-Table_1-Ratio

Genes (6): ATP5IF1 ATP5F1A ATP5F1C ATP5ME ATP5PB MT-ATP6
Column: v1.xml-Table_1-HGNC_Symbol

Paper: PMC7891226
